Source: Rummagene, which extracts columns of genes from supplementary tables. Genes are given as human symbols even where the study used another organism, and not in the table's order.

Genes (385): A2M ACTR2 ADAM10 ADAM12 ADAM15 ADAM17 ADAM23 ADAM28 ADAM9 ADCYAP1 ADM AFDN AGRN AGRP AMH ANGPT1 ANOS1 ANXA1 APOA1 APOA2 APOC2 APOE APP AREG ARF1 ARPC5 ARTN ASIP B2M BCAN BDNF BGN BMP2 BMP5 BMP7 BMP8A BMP8B BST1 BTC BTLA C1QA C1QB C3 C4A C4B CALCA CALCB CALM1 CALM2 CALM3 CALR CAMP CCL13 CCL14 CCL18 CCL2 CCL23 CCL26 CCL3 CCL4 CCL5 CCL7 CCL8 CCN1 CCN2 CD14 CD36 CD40LG CD55 CD6 CDH1 CGN CHAD CLCF1 CNTF COL14A1 COL16A1 COL18A1 COL1A1 COL1A2 COL3A1 COL4A1 COL4A2 COL4A4 COL4A5 COL4A6 COL5A1 COL5A2 COL5A3 COL6A1 COL6A2 COL6A3 COL7A1 COL8A1 COL9A2 COL9A3 CP CSF1 CSF2 CTF1 CTHRC1 CXCL10 CXCL12 DCN DHH DLK2 DLL1 DSC2 DUSP18 EBI3 EDA EDIL3 EDN1 EDN2 EFEMP1 EFEMP2 EFNA1 EFNA3 EFNA4 EFNA5 EFNB1 EFNB2 EPGN EREG F13A1 F8 FABP5 FADD FARP2 FASLG FBLN1 FBLN2 FBN1 FCN2 FGF1 FGF11 FGF13 FGF18 FGF2 FGF22 FGF5 FGF7 FGF9 FGL1 FIRRM FN1 FST FYN GAS6 GDF11 GDF5 GDF7 GDF9 GHRL GIP GNAI2 GNAS GPC3 GPC6 GPI GSTP1 GZMB HAS2 HBEGF HEBP1 HGF HMGB1 HPX HRAS HSP90AA1 HSP90B1 HSPA1A HSPA8 HSPG2 IBSP ICAM1 ICAM4 IFNB1 IFNG IFNL1 IGF1 IGF2 IGFBP4 IGFL2 IGFL3 IL10 IL11 IL12A IL13 IL15 IL16 IL18 IL19 IL1A IL1B IL1RN IL2 IL20 IL23A IL24 IL27 IL34 IL6 IL7 INHBA INHBB INSL3 IRAK4 ITGB2 ITGB3BP JAG1 JAG2 JAM3 KITLG L1CAM LAMA1 LAMA2 LAMA3 LAMA4 LAMA5 LAMB1 LAMB2 LAMB3 LAMC1 LEFTY2 LGALS1 LGALS3BP LGALS8 LGALS9 LHB LIF LILRB4 LIN7C LIPC LPL LRP1B LRPAP1 LTA LTB LTBP1 LTBP3 LTF LUM MADCAM1 MATN1 MDK MELTF MFAP2 MFAP5 MFGE8 MFNG MMP12 MMP2 MMP7 MMP9 MTMR4 NCAM1 NGF NID1 NID2 NLGN1 NLGN2 NPNT NPPC NRG1 NRG2 NRTN NTN1 NTS NUCB2 NXPH3 OLFM2 OMG OSM P4HB PDAP1 PDCD1LG2 PDGFA PDGFB PDGFC PDGFD PF4 PGF PI3 PKM PLA2G10 PLAT PLAU PLTP POMC PRND PROS1 PRSS23 PSAP PSEN1 PSPN PTDSS1 PTGS2 PTHLH PTN RBP4 RGMA RGMB RIMS2 RPS27A RSPO2 RSPO3 RSPO4 RTN4 S100A1 S100A8 S100A9 SAA1 SELPLG SEMA3A SEMA3B SEMA3C SEMA3D SEMA3E SEMA3G SEMA4A SEMA4B SEMA4C SEMA4D SEMA4F SEMA4G SEMA5A SEMA6A SEMA7A SERPINA1 SERPINC1 SERPINE1 SERPINE2 SERPING1 SFRP1 SFTPD SLIT1 SLIT2 SLIT3 SORBS1 SPINK1 SPP1 SPTAN1 SYK TCTN1 TFPI TGFA TGFB1 TGFB2 TGFB3 TGM2 TGS1 THBS1 TIMP1 TIMP2 TIMP3 TLN1 TNC TNF TNFSF10 TNFSF12 TNFSF13 TNFSF14 TNFSF4 TNFSF9 TP53 TSLP UBA52 UBB UBC UCN2 VCAM1 VCAN VCL VEGFA VEGFB VEGFC VIM VTN VWF WNT1 WNT5A WNT7B ZG16B ZP3
Column: Table_3.XLSX-LigMyeloid_RecepiCAFs-Unnamed_12
Caption: of TNBC analysis using LR hunting and SingleCellSignalR were listed in Supplementary Tables 2, **3**  Click here for additional data file

Genes (232): ABCA1 ACVR1 ACVR2A ACVRL1 ADAM17 ADGRE2 ADGRE5 ADGRG1 ADORA2B AGTR1 ALCAM AMFR ATRN AXL BAMBI BCAM BEX3 BMPR1A BMPR1B BMPR2 BOC C3AR1 CAV1 CCR1 CD109 CD151 CD40 CD44 CD46 CD47 CD53 CD63 CD74 CD81 CD82 CD9 CDH10 CNTNAP1 COL13A1 CSF1R CSPG4 DCBLD2 DDR1 DDR2 DSG2 EDA2R EDNRA EDNRB EGFR ENG EPHA2 EPHA5 EPHB2 EPHB3 EPHB4 EPOR ERAP1 ERBB2 ERG28 ESAM EZR F2R F3 FAS FCGR2A FGFR1 FGFR4 FPR3 FXYD6 FZD1 FZD2 FZD6 GFRA1 GFRA2 GJB2 GPC1 GPR162 GPR39 HAVCR2 HFE HMMR IFITM1 IFNAR1 IFNAR2 IFNGR1 IFNGR2 IGF1R IGF2R IGFLR1 IL10RB IL11RA IL12RB1 IL13RA1 IL15RA IL17RC IL18BP IL1R1 IL1R2 IL1RAP IL20RB IL27RA IL36R IL4R IL6ST IL7R ITGA1 ITGA11 ITGA2 ITGA3 ITGA4 ITGA5 ITGA6 ITGAE ITGAV ITGB1 ITGB3 ITGB5 ITGB6 ITGB8 JMJD6 KCND1 KCNQ5 KIDINS220 KREMEN1 LAIR1 LDLR LGR4 LIFR LINGO1 LRP1 LRP11 LRP5 LRP6 LTBR LY96 MAGED1 MC1R MCAM MET MGRN1 MRC2 MSN MYLK NCSTN NECTIN2 NEO1 NOTCH1 NOTCH2 NOTCH3 NRCAM NRP1 NRP2 NRXN2 NT5E ORAI2 OSMR PDCD2 PDE1A PDGFRA PDGFRB PGRMC1 PLA2R1 PLAUR PLD2 PLPP6 PLSCR4 PLXNA1 PLXNA2 PLXNB1 PLXNB2 PLXNC1 PLXND1 PROCR PTGDR PTGIR PTPRA PTPRF PTPRM PTPRS PVR RAMP1 RAMP2 RHBDL2 RIPK1 ROBO1 ROBO2 ROBO3 ROR1 ROR2 RPSA RTN4R RXRA RYK S1PR3 SCARB1 SCN8A SDC1 SDC2 SDC3 SDC4 SLC40A1 SMAD3 SORT1 STRA6 TBXA2R TFRC TGFBR1 TGFBR2 TGFBR3 THY1 TLR4 TLR6 TMEM222 TMEM67 TNFRSF10A TNFRSF10B TNFRSF10C TNFRSF10D TNFRSF12A TNFRSF14 TNFRSF19 TNFRSF1A TNFRSF1B TNFRSF21 TRADD TRAF2 TRAF3 TSPAN1 TYRO3 UNC5B UNC5C VANGL1
Column: Table_3.XLSX-LigMyeloid_RecepiCAFs-Unnamed_13
Caption: of TNBC analysis using LR hunting and SingleCellSignalR were listed in Supplementary Tables 2, **3**  Click here for additional data file

Genes (368): A2M ACE ACTR2 ADA ADAM10 ADAM12 ADAM15 ADAM17 ADAM28 ADAM9 ADM AFDN AGRN AGRP ANOS1 ANXA1 APLN APOA1 APOC1 APOC2 APOD APOE APP AREG ARF1 ARPC5 ASIP AZGP1 B2M BGN BMP2 BMP4 BMP8B BSG BST1 BTC BTLA C1QA C1QB C3 C5 C6orf15 CALM1 CALM2 CALM3 CALR CAMP CCL13 CCL17 CCL18 CCL19 CCL2 CCL20 CCL21 CCL22 CCL23 CCL26 CCL28 CCL3 CCL4 CCL5 CCL7 CCL8 CCN1 CCN2 CD14 CD200 CD36 CD48 CD55 CD58 CD59 CD6 CD99 CDH1 CEACAM6 CFH CGN CLCF1 COL16A1 COL18A1 COL1A1 COL1A2 COL3A1 COL4A1 COL4A2 COL4A4 COL4A6 COL5A1 COL5A2 COL6A1 COL6A2 COL6A3 COL7A1 COL8A1 COL9A2 COL9A3 CP CTHRC1 CXCL1 CXCL10 CXCL11 CXCL12 CXCL13 CXCL16 CXCL2 CXCL3 CXCL5 CXCL6 CXCL8 CXCL9 DCN DEFB1 DLL1 DMP1 DSC2 DUSP18 EBI3 ECM1 EDN1 EFEMP1 EFEMP2 EFNA1 EFNA3 EFNA4 EFNB1 EFNB2 EREG F12 F13A1 F8 FABP5 FADD FARP2 FAT4 FBLN1 FBLN2 FBN1 FGF11 FGF13 FGF18 FGF7 FIRRM FN1 FST FYN GAL GAS6 GDF11 GDF9 GNAI2 GNAS GPC3 GPI GSTP1 GZMB HAS2 HBEGF HDC HEBP1 HGF HMGB1 HP HRAS HSP90AA1 HSP90B1 HSPA1A HSPA8 HSPG2 IBSP ICAM1 ICAM2 ICAM3 ICAM4 ICOSLG IFNB1 IGF1 IGFBP4 IL10 IL15 IL16 IL18 IL1A IL1B IL1RN IL2 IL27 IL33 IL6 IL7 INHBA INSL3 IRAK4 ITGB2 ITGB3BP JAG1 KLRB1 LAMA2 LAMA3 LAMA4 LAMA5 LAMB1 LAMB2 LAMB3 LAMC1 LAMC2 LGALS1 LGALS3BP LGALS8 LIN7C LPL LRP1B LRPAP1 LTB LTBP3 LTF LUM LY6G5C MAPK1 MATN1 MDK MELTF MFAP5 MFGE8 MFNG MIA MICA MICB MMP1 MMP12 MMP13 MMP2 MMP7 MMP9 MST1 MTMR4 NAMPT NCAM1 NDP NGF NID1 NID2 NLGN2 NMU NPB NPNT NPPC NRG1 NRG2 NUCB2 NXPH3 OMG OSM P4HB PAPLN PDAP1 PDCD1LG2 PDGFA PDGFB PDGFC PECAM1 PGF PI3 PIGF PIP PKM PLAT PLAU PLTP PODXL PODXL2 POMC PON2 PPBP PPY PROC PROS1 PRSS23 PSAP PSEN1 PSPN PTDSS1 PTGS2 PTHLH PTN RARRES2 RBP4 RGMA RGMB RNASE2 RPS19 RPS27A RTN4 S100A1 S100A8 S100A9 SAA1 SCGB3A1 SELPLG SEMA3A SEMA3C SEMA3F SEMA4A SEMA4B SEMA4C SEMA4D SEMA4F SEMA7A SERPINA1 SERPINE1 SERPINE2 SERPING1 SFRP1 SFTPD SLIT1 SPINK1 SPON2 SPP1 SPTAN1 ST6GAL1 TCTN1 TFPI TG TGFA TGFB1 TGFB2 TGM2 TGS1 THBS1 THBS2 TIMP1 TIMP2 TIMP3 TLN1 TNC TNF TNFSF10 TNFSF11 TNFSF12 TNFSF13B TNFSF14 TNFSF18 TNFSF4 TNFSF8 TNFSF9 TP53 TPH1 TYROBP UBA52 UBB UBC UCN2 ULBP2 VCAM1 VCAN VCL VEGFA VEGFB VEGFC VIM VTN VWF WNT2 WNT2B WNT5A WNT7B ZG16B ZP3
Column: Table_3.XLSX-LigMyeloid_RecepiCAFs-Unnamed_16
Caption: of TNBC analysis using LR hunting and SingleCellSignalR were listed in Supplementary Tables 2, **3**  Click here for additional data file

Genes (298): ABCA1 ACKR2 ACKR3 ACKR4 ACVR1 ACVR1B ACVR2A ACVR2B ACVRL1 ADAM17 ADCY1 ADCY7 ADCY9 ADGRE2 ADGRE5 ADGRG1 ADGRL4 ADORA1 ADRA2A ADRB2 AGTR1 ALCAM AMFR APLNR AQP1 ASGR1 ATRN AXL BAMBI BDKRB2 BEX3 BMPR1A BMPR1B BMPR2 C5AR1 C5AR2 CACHD1 CACNA1C CAV1 CCR1 CCR10 CCR6 CCR7 CD109 CD151 CD2 CD200R1 CD22 CD36 CD38 CD40 CD44 CD46 CD47 CD48 CD53 CD63 CD69 CD72 CD74 CD79A CD81 CD82 CD9 CDH19 CDH2 CDH6 CEACAM1 CELSR1 CLEC2D CMKLR1 CNTN1 COL13A1 CRLF1 CSPG4 CXCR4 DCBLD2 DCHS1 DDR1 DDR2 DPP4 DSG2 EDNRA EDNRB EFNA3 EGFR ENG EPHA2 EPHA3 EPHB2 EPHB6 ERAP1 ERBB2 ERG28 EZR F11R F2R F3 FAS FGFR1 FGFR2 FLT1 FXYD6 FZD1 FZD10 FZD3 FZD4 FZD6 FZD7 FZD8 GFRA1 GJB2 GP1BA GPC1 GPC4 GPR162 GPR37 GRIN2D HFE HRH1 HTR2A HTR2B ICOS IFITM1 IFNAR1 IFNAR2 IGF1R IGF2R IL10RB IL15RA IL17RC IL18BP IL18R1 IL1R1 IL1R2 IL1RAP IL27RA IL33R IL36R IL6R IL6ST IL7R INSR ITGA1 ITGA11 ITGA2 ITGA3 ITGA4 ITGA5 ITGA6 ITGA8 ITGA9 ITGAE ITGAV ITGB1 ITGB2 ITGB3 ITGB5 ITGB8 JMJD6 KCND2 KCNJ15 KCNN4 KCNQ3 KIDINS220 KLRC1 KLRD1 KLRK1 KREMEN1 LDLR LEPR LGR4 LIFR LINGO1 LRP1 LRP11 LRP5 LRP6 LTBR LY96 LYVE1 MAGED1 MARCO MCAM MGRN1 MRC2 MSN MST1R MUSK MYLK NCSTN NECTIN2 NGFR NOTCH1 NOTCH2 NOTCH3 NPTN NRP1 NRP2 NRXN2 NT5E NTRK1 ORAI2 OSMR P2RX7 PDCD2 PDE1A PDE1B PDGFRA PDGFRB PGAP6 PGRMC1 PILRA PLAUR PLD2 PLPP6 PLSCR4 PLXNA1 PLXNA2 PLXNA4 PLXNB1 PLXNB2 PLXNC1 PLXND1 PRLR PROCR PTGDR PTGIR PTH1R PTPRA PTPRD PTPRF PTPRM PTPRS PTPRU PVR RAMP2 RAMP3 RHBDL2 RIPK1 ROBO1 ROBO3 ROR1 ROR2 RPSA RXRA RYK S1PR3 S1PR4 SCARB1 SCN8A SDC1 SDC2 SDC3 SDC4 SELE SELL SIRPA SLC40A1 SMAD3 SORT1 STRA6 TBXA2R TFRC TGFBR1 TGFBR2 TGFBR3 THBD THY1 TLR2 TLR4 TLR5 TLR6 TMEM222 TMEM67 TNFRSF10A TNFRSF10B TNFRSF10D TNFRSF11A TNFRSF11B TNFRSF12A TNFRSF13C TNFRSF14 TNFRSF18 TNFRSF19 TNFRSF1A TNFRSF1B TNFRSF21 TNFRSF4 TNFRSF8 TRADD TRAF2 TREM1 TSHR UNC5B VANGL1 VLDLR VTCN1
Column: Table_3.XLSX-LigMyeloid_RecepiCAFs-Unnamed_17
Caption: of TNBC analysis using LR hunting and SingleCellSignalR were listed in Supplementary Tables 2, **3**  Click here for additional data file

Genes (382): A2M ACTR2 ADA ADAM10 ADAM12 ADAM15 ADAM17 ADAM23 ADAM28 ADAM9 ADM ADM2 AFDN AGRN AGT ALOX5AP ANGPT1 ANOS1 ANXA1 APOA1 APOE APP AREG ARF1 ARPC5 ARTN ASIP AZGP1 B2M BCAN BDNF BGN BMP2 BMP4 BMP5 BMP7 BST1 BST2 C1QA C1QB C3 C5 CALM1 CALM2 CALM3 CALR CCL11 CCL14 CCL2 CCL26 CCL27 CCL3 CCL4 CCL5 CCL8 CCN1 CCN2 CD14 CD1D CD274 CD34 CD36 CD47 CD48 CD52 CD55 CD58 CD59 CD99 CEACAM1 CEACAM6 CFH CLCF1 CLEC2B COL14A1 COL16A1 COL18A1 COL1A1 COL1A2 COL2A1 COL3A1 COL4A1 COL4A2 COL4A5 COL5A1 COL5A2 COL5A3 COL6A1 COL6A2 COL6A3 COL7A1 COL9A2 COL9A3 CP CSF1 CTF1 CTHRC1 CX3CL1 CXCL1 CXCL10 CXCL11 CXCL12 CXCL13 CXCL16 CXCL2 CXCL3 CXCL6 CXCL8 CXCL9 DLK1 DLK2 DLL1 DLL3 DLL4 DUSP18 EDA EDIL3 EFEMP2 EFNA1 EFNA3 EFNA4 EFNA5 EFNB1 EFNB2 EFNB3 EREG F10 F12 F13A1 F7 F8 FABP5 FADD FARP2 FASLG FAT4 FBLN1 FBN1 FGF1 FGF10 FGF11 FGF12 FGF13 FGF14 FGF17 FGF18 FGF2 FGF20 FGF22 FGF7 FLT3LG FN1 FST FYN GAL GAS6 GCG GDF10 GDF11 GDF9 GDNF GH1 GNAI2 GNAS GNB3 GPC3 GPC6 GPI GSTP1 HAS2 HBEGF HEBP1 HGF HMGB1 HRAS HSP90AA1 HSP90B1 HSPA1A HSPA8 HSPG2 ICAM1 ICAM2 ICAM3 ICAM4 IGF1 IGF2 IL10 IL11 IL12A IL15 IL16 IL18 IL1B IL34 IL6 IL7 INHBA INHBB IRAK4 ITGB3BP JAG1 JAM3 KITLG KLK3 KLRB1 LAMA1 LAMA2 LAMA4 LAMA5 LAMB1 LAMB2 LAMC1 LAMC3 LGALS1 LGALS3BP LGALS9 LIN7C LIPC LPL LRP1B LRPAP1 LTA LTBP1 LTBP3 LUM LY6G5C LYPD3 LYZ MADCAM1 MATN1 MDK MELTF MFAP2 MFAP5 MFGE8 MICA MMP12 MMP13 MMP2 MRC1 MTMR4 NAMPT NCAM1 NDP NGF NID1 NLGN1 NLGN2 NLGN3 NPB NPW NRG2 NTF3 NTN1 NTNG2 NUCB2 NXPH3 OMG P4HB PAPLN PCSK9 PDAP1 PDCD1LG2 PDGFA PDGFD PENK PGF PI3 PIP PKM PLAT PLAU PLTP PMCH PNOC PODXL2 POMC PRL PROS1 PRSS23 PSAP PSEN1 PSPN PTDSS1 PTGS2 PTH2 PTHLH PTMA PTN PVR QDPR RAET1E RARRES2 RELN REN RGMA RGMB RIMS2 RPS19 RPS27A RSPO1 RSPO3 RSPO4 RTN4 S100A1 S100A9 SELPLG SEMA3A SEMA3B SEMA3D SEMA3G SEMA4A SEMA4C SEMA4D SEMA4F SEMA4G SEMA6A SEMA6D SEMA7A SERPINA1 SERPINE1 SERPINE2 SERPING1 SFRP1 SHANK1 SHBG SLIT2 SLPI SORBS1 SPINT1 SPON2 SPP1 SPTAN1 SST ST6GAL1 SYK TF TFPI TGFB1 TGFB2 TGFB3 TGM2 TGS1 THBS1 THBS2 THPO TIMP1 TIMP2 TIMP3 TLN1 TNC TNF TNFSF10 TNFSF12 TNFSF13B TNFSF14 TNFSF4 TNFSF9 TP53 TPH1 TSLP TYROBP UBA52 UBB UBC UCN2 ULBP2 VASP VCAM1 VCAN VCL VEGFA VEGFB VEGFC VIM VTN VWF WNT2 WNT5A WNT7B ZG16B ZP3
Column: Table_3.XLSX-LigiCAFs_RecepMyeloid-Ligand_iCAFs_Receptor_Myeloid
Caption: of TNBC analysis using LR hunting and SingleCellSignalR were listed in Supplementary Tables 2, **3**  Click here for additional data file

Genes (294): ABCA1 ACKR1 ACKR2 ACKR4 ACVR1 ACVR1B ACVR1C ACVR2A ADAM17 ADCY7 ADCY9 ADGRB2 ADGRE2 ADGRE5 ADGRG1 ADORA1 ADORA2B ADRA2A ADRA2B ADRB2 AGR2 ALOX5 AMFR AQP1 ASGR1 ASGR2 ATP6AP2 ATRN AXL BAMBI BCAM BEX3 BMPR1A BMPR2 C3AR1 C5AR1 C5AR2 CALCR CALCRL CATSPER1 CAV1 CCR1 CCR2 CCR5 CCRL2 CD109 CD151 CD19 CD1A CD1B CD2 CD209 CD22 CD226 CD247 CD28 CD36 CD3G CD4 CD44 CD46 CD47 CD48 CD63 CD69 CD72 CD74 CD79A CD80 CD81 CD82 CD9 CD93 CD96 CEACAM1 CLDN4 CLEC2D CMKLR1 CNTNAP1 CR1 CSF1R CX3CR1 CXCR2 CXCR3 CXCR4 DCHS1 DDR2 DPP4 DYSF EDA2R EDNRB ENG EPHA4 EPHB2 EPHB4 EPHB6 EPOR ERAP1 ERBB2 ERBB3 EZR F11R F3 FAS FCGR2A FGFR1 FLT3 FPR1 FPR2 FPR3 FXYD6 FZD1 FZD2 FZD5 GFRA1 GFRA2 GHR GPC4 GPR162 GPR84 GRIN2C GRIN2D HAVCR2 HFE HMMR HTR7 IFITM1 IGF1R IGF2R IL10RA IL10RB IL11RA IL12RB1 IL15RA IL17RC IL18BP IL18R1 IL1R1 IL1R2 IL1RAP IL2RA IL2RG IL36R IL6R IL6ST IL7R INSR ITGA11 ITGA4 ITGA5 ITGA6 ITGA7 ITGA8 ITGA9 ITGAL ITGAM ITGAV ITGAX ITGB1 ITGB2 ITGB5 ITGB7 JMJD6 KCNJ15 KCNN4 KCNQ1 KIDINS220 KLRC1 KLRF1 KLRK1 LDLR LGR4 LILRA4 LILRB1 LILRB2 LPAR3 LRP1 LRRC4 LTBR LY96 LYVE1 MAGED1 MC1R MERTK MGRN1 MRC2 MSN MYLK NCSTN NECTIN2 NEO1 NGFR NOTCH1 NOTCH2 NOTCH4 NPTN NRCAM NRP1 NRP2 NRXN2 NTRK2 OGFR OPRL1 OPRM1 ORAI2 P2RY12 PDCD2 PDE1B PDGFRA PDGFRB PECAM1 PGAP6 PILRA PLAUR PLD2 PLXNA1 PLXNA2 PLXNA3 PLXNB2 PLXNC1 PLXND1 PRLR PTGDR2 PTGIR PTPRA PTPRC PTPRS PVR RAMP1 RIPK1 ROBO1 ROBO3 ROBO4 ROR2 RPSA RXRA RYK S1PR1 S1PR3 S1PR4 SCARB1 SCARF1 SDC2 SDC3 SDC4 SELL SIGLEC10 SIRPA SIRPB1 SIRPG SLC37A1 SLC40A1 SMAD3 SORL1 SORT1 SPN ST14 TFRC TGFBR1 TGFBR2 TGFBR3 THBD TIGIT TLR1 TLR2 TLR4 TLR5 TLR6 TLR7 TMEM222 TNFRSF10A TNFRSF10B TNFRSF10C TNFRSF10D TNFRSF11B TNFRSF12A TNFRSF13C TNFRSF14 TNFRSF19 TNFRSF1A TNFRSF1B TNFRSF21 TNFRSF25 TNFRSF4 TNFRSF8 TNFRSF9 TRADD TRAF2 TREM1 TREM2 TYROBP UNC5B VIPR1 ZNRF3
Column: Table_3.XLSX-LigiCAFs_RecepMyeloid-Unnamed_1
Caption: of TNBC analysis using LR hunting and SingleCellSignalR were listed in Supplementary Tables 2, **3**  Click here for additional data file

Genes (442): A2M ACTR2 ADA ADAM10 ADAM12 ADAM15 ADAM17 ADAM23 ADAM28 ADAM9 ADM ADM2 AFDN AGRN AGT ALOX5AP AMH ANGPT1 ANGPT2 ANGPTL2 ANGPTL4 ANOS1 ANXA1 APOA1 APOD APOE APP AREG ARF1 ARPC5 ASIP AZGP1 B2M BCAN BGN BMP2 BMP4 BMP6 BMP7 BMP8A BSG BST1 BST2 C1QA C1QB C3 C4A C4B C5 CALM1 CALM2 CALM3 CALR CCL11 CCL13 CCL17 CCL19 CCL2 CCL22 CCL26 CCL28 CCL3 CCL4 CCL5 CCL7 CCL8 CCN1 CCN2 CD14 CD200 CD24 CD274 CD34 CD36 CD47 CD48 CD52 CD55 CD58 CD59 CD6 CD70 CD99 CDH1 CEACAM1 CFH CHAD CKLF CLCF1 CNTF COL14A1 COL16A1 COL18A1 COL1A1 COL1A2 COL2A1 COL3A1 COL4A1 COL4A2 COL4A3 COL4A4 COL4A5 COL4A6 COL5A1 COL5A2 COL5A3 COL6A1 COL6A2 COL6A3 COL7A1 COL8A1 COL9A1 COL9A2 COL9A3 COMP CRIPTO CSF1 CTF1 CTHRC1 CUBN CX3CL1 CXCL1 CXCL10 CXCL11 CXCL12 CXCL13 CXCL16 CXCL2 CXCL3 CXCL6 CXCL8 CXCL9 DCN DEFB1 DHH DLK1 DLK2 DLL1 DLL3 DSC2 DUSP18 ECM1 EDA EDIL3 EDN3 EFEMP1 EFEMP2 EFNA1 EFNA3 EFNA4 EFNA5 EFNB1 EFNB2 EFNB3 EGFL8 EREG F10 F12 F13A1 F7 F8 FABP5 FADD FARP2 FASLG FAT4 FBLN1 FBLN2 FBN1 FGF1 FGF10 FGF11 FGF12 FGF13 FGF14 FGF18 FGF2 FGF22 FGF7 FIRRM FLT3LG FN1 FST FYN GAL GAS6 GDF10 GDF11 GDF5 GDF6 GDF9 GDNF GNAI2 GNAS GNB3 GPC3 GPC6 GPI GREM1 GSTP1 GZMB HAS2 HBEGF HEBP1 HGF HMGB1 HRAS HSP90AA1 HSP90B1 HSPA1A HSPA8 HSPG2 ICAM1 ICAM2 ICAM3 ICAM4 ICAM5 ICOSLG IGF1 IGF2 IGFBP4 IL10 IL11 IL12A IL15 IL16 IL18 IL1B IL34 IL6 IL7 INHBA INHBB IRAK4 ITGB2 ITGB3BP JAG1 JAM3 KITLG KLK3 KLRB1 L1CAM LAMA1 LAMA2 LAMA4 LAMA5 LAMB1 LAMB2 LAMC1 LAMC2 LAMC3 LEFTY2 LGALS1 LGALS3BP LGALS8 LGALS9 LIF LIN7C LPL LRPAP1 LTB LTBP1 LTBP3 LTF LUM LY6G5C LY86 LYPD3 LYZ MADCAM1 MAPK1 MATN1 MDK MELTF MFAP2 MFAP5 MFGE8 MFNG MICA MICB MMP13 MMP2 MMP7 MMP9 MST1 MTMR4 MYOC NAMPT NCAM1 NDP NGF NID1 NLGN1 NLGN2 NLGN3 NMU NPB NPNT NPW NRG1 NRG2 NRTN NTF3 NTN1 NTNG2 NUCB2 NXPH3 OMG OSM OXT P4HB PAPLN PCSK9 PDAP1 PDCD1LG2 PDGFA PDGFB PDGFC PDGFD PENK PGF PI3 PIGF PIP PKM PLAT PLAU PLTP PMCH PODXL PODXL2 POMC PON2 PRL PROS1 PRSS23 PSAP PSEN1 PSPN PTDSS1 PTGS2 PTHLH PTMA PTN PVR QDPR RARRES2 RELN RGMA RGMB RIMS2 RPS19 RPS27A RSPO1 RSPO3 RSPO4 RTN4 S100A1 S100A8 S100A9 SCGB3A1 SELPLG SEMA3A SEMA3B SEMA3C SEMA3D SEMA3G SEMA4A SEMA4B SEMA4C SEMA4D SEMA4F SEMA4G SEMA5A SEMA6A SEMA6D SEMA7A SERPINA1 SERPINE1 SERPINE2 SERPING1 SFRP1 SHBG SLIT2 SLPI SORBS1 SPINT1 SPON2 SPP1 SPTAN1 SPTBN2 TAC1 TCN2 TCTN1 TFPI TGFB1 TGFB2 TGFB3 TGM2 TGS1 THBS1 THBS2 THPO TIMP1 TIMP2 TIMP3 TLN1 TNC TNF TNFSF10 TNFSF12 TNFSF13 TNFSF13B TNFSF14 TNFSF4 TNFSF9 TP53 TSLP TYROBP UBA52 UBB UBC UCN ULBP2 VASP VCAM1 VCAN VCL VEGFA VEGFB VEGFC VIM VTN VWF WNT11 WNT2 WNT2B WNT3 WNT7B YARS1 ZG16B ZP3
Column: Table_3.XLSX-LigiCAFs_RecepMyeloid-Unnamed_4
Caption: of TNBC analysis using LR hunting and SingleCellSignalR were listed in Supplementary Tables 2, **3**  Click here for additional data file

Genes (405): ABCA1 ACKR1 ACKR2 ACKR4 ACVR1 ACVR1B ACVR1C ACVR2A ACVR2B ACVRL1 ADAM17 ADCY7 ADCY9 ADGRE2 ADGRE5 ADGRG1 ADORA1 ADORA2B ADRA2A ADRA2B ADRB2 ADRB3 AGR2 AGTR1 ALCAM ALK ALOX5 AMFR AQP1 ASGR1 ASGR2 ATRN AXL BAMBI BCAM BEX3 BMPR1A BMPR2 BOC C3AR1 C5AR1 C5AR2 CACHD1 CALCRL CATSPER1 CAV1 CCR1 CCR10 CCR2 CCR3 CCR4 CCR5 CCR6 CCR7 CCR8 CCR9 CCRL2 CD109 CD151 CD180 CD19 CD1A CD1B CD2 CD200R1 CD209 CD226 CD244 CD247 CD27 CD28 CD36 CD3D CD3G CD4 CD40 CD44 CD46 CD47 CD48 CD63 CD69 CD72 CD74 CD79A CD80 CD81 CD82 CD9 CD93 CD96 CDH2 CDH6 CDON CELSR1 CHRM3 CLDN4 CLEC2D CMKLR1 CNTFR CNTN1 COL17A1 CR1 CRHR1 CSF1R CX3CR1 CXCR1 CXCR2 CXCR3 CXCR4 CXCR5 CXCR6 DCBLD2 DCHS1 DDR1 DPP4 DSG2 DYSF EDA2R EDAR EDNRA EDNRB EFNA3 EGFR ENG ENPEP EPHA1 EPHA2 EPHA4 EPHB1 EPHB2 EPHB3 EPHB4 EPHB6 EPOR ERAP1 ERBB2 ERBB3 ERBB4 ESAM EZR F11R F2R F3 FAS FGFR1 FGFR2 FGFRL1 FLT1 FLT3 FLT4 FPR1 FPR2 FPR3 FXYD6 FZD1 FZD2 FZD3 FZD4 FZD5 FZD7 FZD9 GALR2 GFRA1 GFRA2 GJB2 GPC1 GPC2 GPC4 GPR162 GPR75 GPR84 GRIN2D HAVCR2 HFE HHIP HMMR HTR2A HTR6 ICOS IFITM1 IGF1R IGF2R IL10RA IL10RB IL11RA IL12RB1 IL15RA IL17RC IL18BP IL18R1 IL18RAP IL1R1 IL1R2 IL1RAP IL2RA IL2RB IL2RG IL36R IL6R IL6ST IL7R INSR ITGA1 ITGA10 ITGA2 ITGA2B ITGA3 ITGA4 ITGA5 ITGA6 ITGA9 ITGAD ITGAE ITGAL ITGAM ITGAV ITGAX ITGB1 ITGB2 ITGB3 ITGB4 ITGB5 ITGB6 ITGB7 ITGB8 JMJD6 KCNA3 KCNJ10 KCNJ15 KCNN4 KCNQ1 KCNQ3 KCNQ5 KDR KIDINS220 KIT KLRC1 KLRD1 KLRG1 KLRK1 LDLR LEPR LGR4 LGR6 LIFR LILRA4 LILRB1 LILRB2 LPAR3 LRP1 LRP11 LRP2 LRP5 LRP6 LRP8 LRRC4 LTBR LY96 LYVE1 MAGED1 MARCO MC1R MERTK MET MGRN1 MRC2 MSN MST1R MYLK NCR3 NCSTN NECTIN2 NEO1 NGFR NMUR1 NOTCH1 NOTCH2 NOTCH3 NOTCH4 NPTN NRP1 NRP2 NRXN2 NT5E NTRK2 NTRK3 OGFR ORAI2 OXTR P2RY12 PDCD1 PDCD2 PDE1B PDGFRA PDGFRB PECAM1 PGAP6 PGRMC1 PILRA PLAUR PLD2 PLPP6 PLSCR4 PLXNA1 PLXNA2 PLXNA3 PLXNA4 PLXNB1 PLXNB2 PLXNC1 PLXND1 PRLR PTCH2 PTGDR PTGDR2 PTGIR PTPRA PTPRC PTPRF PTPRM PTPRS PVR RAMP1 RAMP2 RAMP3 RIPK1 ROBO1 ROBO3 RPSA RTN4R RXRA RYK S1PR1 S1PR3 S1PR4 SCARB1 SCARF1 SCN8A SDC1 SDC2 SDC3 SDC4 SELE SELL SELP SIGLEC10 SIRPA SIRPB1 SIRPG SLC37A1 SLC45A3 SLC5A11 SMAD3 SORL1 SORT1 SPN ST14 TACR2 TFRC TGFBR1 TGFBR2 TGFBR3 THBD THY1 TIE1 TIGIT TLR1 TLR2 TLR4 TLR5 TLR6 TLR7 TMEM222 TMEM67 TNFRSF10A TNFRSF10B TNFRSF10C TNFRSF10D TNFRSF11B TNFRSF12A TNFRSF13B TNFRSF13C TNFRSF14 TNFRSF1A TNFRSF1B TNFRSF21 TNFRSF25 TNFRSF4 TNFRSF8 TNFRSF9 TRADD TRAF2 TREM1 TREM2 TSHR TSPAN1 TYRO3 TYROBP UNC5B VANGL1 VIPR1 VIPR2 XCR1 ZNRF3
Column: Table_3.XLSX-LigiCAFs_RecepMyeloid-Unnamed_5
Caption: of TNBC analysis using LR hunting and SingleCellSignalR were listed in Supplementary Tables 2, **3**  Click here for additional data file

Genes (314): A2M ACTR2 ADAM10 ADAM12 ADAM15 ADAM17 ADAM9 ADM AFDN AGRN ALOX5AP AMH ANGPT1 ANGPTL3 ANOS1 ANXA1 APLN APOD APOE APP AREG ARF1 ARPC5 AZGP1 B2M BGN BMP4 BMP8A BST1 BST2 BTC C1QA C1QB C3 C4A CALM1 CALM2 CALM3 CALR CCL11 CCL19 CCL2 CCL26 CCL3 CCL4 CCL5 CCN1 CCN2 CD14 CD200 CD274 CD34 CD47 CD52 CD55 CD58 CD59 CD99 CDH1 CFH CLCF1 COL11A1 COL14A1 COL16A1 COL18A1 COL1A1 COL1A2 COL3A1 COL4A1 COL4A2 COL4A3 COL4A4 COL5A1 COL5A2 COL5A3 COL6A1 COL6A2 COL6A3 COL7A1 COL8A1 COL9A2 COMP CSF1 CTF1 CTHRC1 CX3CL1 CXCL1 CXCL10 CXCL11 CXCL12 CXCL13 CXCL16 CXCL2 CXCL3 CXCL8 CXCL9 DCN DEFB1 DLK1 DLL3 DSC2 DUSP18 EBI3 EDIL3 EFEMP1 EFEMP2 EFNA1 EFNA4 EFNB1 EFNB2 EFNB3 F10 F12 F13A1 FABP5 FADD FARP2 FAT4 FBLN1 FBLN2 FBN1 FGF1 FGF11 FGF5 FGF7 FLT3LG FN1 FST FYN GAL GAS6 GDF11 GDNF GNAI2 GNAS GPC3 GPC6 GPI GSTP1 GZMB HAS2 HBEGF HEBP1 HGF HMGB1 HRAS HSP90AA1 HSP90B1 HSPA1A HSPA8 HSPG2 ICAM1 ICAM3 ICAM5 IGF1 IGF2 IGFL2 IL10 IL11 IL17B IL1B IL34 IL6 IL7 INHBA INHBB IRAK4 ITGB2 ITGB3BP JAG1 JAM3 LAMA1 LAMA2 LAMA4 LAMA5 LAMB1 LAMB2 LAMC1 LAMC2 LAMC3 LEFTY2 LEP LGALS1 LGALS3BP LGALS9 LIN7C LPL LRPAP1 LTB LTBP1 LTBP3 LTF LUM LYPD3 LYZ MADCAM1 MDK MELTF MFAP2 MFAP5 MFGE8 MMP1 MMP13 MMP2 MMP7 MMP9 NAMPT NID1 NLGN2 NPB NPNT NPW NRG1 NTF3 NUCB2 NXPH3 OMG P4HB PAPLN PDCD1LG2 PDGFC PGF PI3 PIGF PIP PKM PLAT PLAU PLTP PODXL PODXL2 POMC PROS1 PRSS23 PSAP PSEN1 PTDSS1 PTGS2 PTHLH PTN PVR QDPR RARRES2 RELN RGMA RPS19 RPS27A RSPO3 RTN4 S100A8 S100A9 SAA1 SCT SELPLG SEMA3B SEMA3C SEMA4A SEMA4D SEMA4F SEMA5A SEMA6A SEMA6D SEMA7A SERPINA1 SERPINE1 SERPINE2 SERPING1 SFRP1 SLIT2 SLPI SORBS1 SPINK1 SPINT1 SPON2 SPP1 SPTAN1 ST6GAL1 TCTN1 TFPI TGFB1 TGFB3 TGM2 TGS1 THBS1 THBS2 TIMP1 TIMP2 TIMP3 TLN1 TNC TNFSF10 TNFSF11 TNFSF12 TNFSF13 TNFSF13B TP53 TYROBP UBA52 UBB UBC VASP VCAM1 VCAN VCL VEGFA VEGFB VEGFC VIM VTN WNT2 WNT5A WNT7B ZG16B ZP3
Column: Table_3.XLSX-LigiCAFs_RecepMyeloid-Unnamed_8
Caption: of TNBC analysis using LR hunting and SingleCellSignalR were listed in Supplementary Tables 2, **3**  Click here for additional data file

Genes (296): ABCA1 ACKR2 ACVR1 ACVR1B ACVR2A ACVR2B ACVRL1 ADAM17 ADCY7 ADCY9 ADGRE2 ADGRE5 ADGRG1 ADORA1 ADRA2A ADRA2B ADRB2 AGR2 ALK ALOX5 AMFR AMHR2 ASGR1 AXL BAMBI BCAM BMPR1A BMPR2 C3AR1 C5AR1 C5AR2 CALCRL CATSPER1 CAV1 CCR1 CCR10 CCR2 CCR5 CCR6 CCR7 CCRL2 CD109 CD151 CD19 CD1A CD1B CD2 CD200R1 CD22 CD226 CD247 CD36 CD3D CD3G CD4 CD40 CD44 CD46 CD47 CD63 CD69 CD72 CD74 CD79A CD80 CD81 CD82 CD9 CD93 CDH2 CELSR1 CMKLR1 CR1 CSF1R CX3CR1 CXCR2 CXCR3 CXCR4 DCHS1 DDR1 DDR2 DSG2 DYSF EDNRA EDNRB EFNA3 EGFR ENG EPHA2 EPHA4 EPHB1 EPHB2 EPHB3 EPHB4 EPHB6 ERAP1 ERBB2 ESAM EZR F11R F2R F3 FAS FGFR1 FGFR4 FGFRL1 FLT1 FLT3 FPR1 FPR2 FPR3 FZD1 FZD2 FZD5 FZD6 FZD7 FZD9 GJB2 GP1BA GPC1 GPC2 GPC4 GPR84 GRIN2D HAVCR2 HFE HMMR IFITM1 IGF1R IGF2R IGFLR1 IL10RA IL10RB IL17RB IL17RC IL1R2 IL1RAP IL27RA IL2RA IL2RG IL6R IL6ST IL7R INSR ITGA1 ITGA2B ITGA4 ITGA5 ITGA6 ITGA7 ITGA9 ITGAD ITGAE ITGAL ITGAM ITGAV ITGAX ITGB1 ITGB2 ITGB3 ITGB4 ITGB5 ITGB6 ITGB7 ITGB8 JMJD6 KCNN4 KCNQ1 KCNQ3 KLRC1 KLRD1 KLRG1 LDLR LEPR LGR4 LILRA4 LILRB1 LILRB2 LRP1 LRP11 LRP5 LRP8 LTBR LY96 MC1R MERTK MET MRC2 MSN MTTP MYLK NCSTN NECTIN2 NEO1 NOTCH1 NOTCH2 NOTCH3 NOTCH4 NPTN NRP1 NRP2 NRXN2 NTRK1 P2RY12 PDCD1 PDCD2 PDE1B PECAM1 PGRMC1 PILRA PLAUR PLD2 PLPP6 PLSCR4 PLXNA1 PLXNA2 PLXNA3 PLXNB2 PLXNB3 PLXNC1 PLXND1 PRLR PTGDR2 PTGIR PTH2R PTPRA PTPRC PTPRF PTPRM PTPRS PVR RAMP3 RET RHBDL2 RIPK1 ROBO1 ROR1 ROR2 RPSA RTN4R RXRA RYK S1PR1 S1PR3 S1PR4 SCARB1 SCARF1 SDC1 SDC2 SDC3 SDC4 SELL SIGLEC10 SIRPA SIRPG SMAD3 SORL1 SORT1 SPN ST14 TFRC TGFBR1 TGFBR2 TGFBR3 THBD THY1 TIGIT TLR1 TLR2 TLR4 TLR5 TLR6 TLR7 TMEM222 TMEM67 TNFRSF10A TNFRSF10B TNFRSF10C TNFRSF10D TNFRSF11A TNFRSF12A TNFRSF13B TNFRSF14 TNFRSF17 TNFRSF1A TNFRSF1B TNFRSF21 TNFRSF8 TRAF2 TREM1 TREM2 TSPAN1 TYROBP UNC5B VANGL1 XCR1
Column: Table_3.XLSX-LigiCAFs_RecepMyeloid-Unnamed_9
Caption: of TNBC analysis using LR hunting and SingleCellSignalR were listed in Supplementary Tables 2, **3**  Click here for additional data file

Genes (288): A2M ACTR2 ADA ADAM10 ADAM12 ADAM15 ADAM17 ADAM23 ADAM9 ADM AFDN AGRN AGT AMH ANGPT1 ANGPT2 ANGPTL2 ANGPTL4 ANXA1 APOC1 APOD APOE APP AREG ARF1 ARPC5 B2M BCAN BGN BMP2 BMP8A BST1 BST2 BTC C1QA C1QB C1QTNF1 C1QTNF5 C3 CALM1 CALM2 CALM3 CALR CCL11 CCL19 CCL2 CCN1 CCN2 CD200 CD34 CD47 CD55 CD58 CD59 CD70 CD99 CFH CKLF CLCF1 CLEC2B COL14A1 COL16A1 COL18A1 COL1A1 COL1A2 COL3A1 COL4A1 COL4A2 COL4A5 COL5A1 COL5A2 COL5A3 COL6A1 COL6A2 COL6A3 COL7A1 COL8A1 CSF1 CTHRC1 CX3CL1 CXCL1 CXCL10 CXCL11 CXCL12 CXCL16 CXCL2 CXCL3 CXCL8 CXCL9 DCN DLL1 DUSP18 EBI3 ECM1 EDIL3 EFEMP1 EFEMP2 EFNA4 EFNA5 EFNB1 EFNB2 EFNB3 EREG F12 F8 FABP5 FADD FARP2 FAT4 FBLN1 FBLN2 FBN1 FGF18 FGF5 FIRRM FLT3LG FN1 FST FYN GAS6 GDF5 GNAI2 GNAS GPC3 GPC6 GPI GSTP1 HAS2 HBEGF HEBP1 HGF HMGB1 HRAS HSP90AA1 HSP90B1 HSPA1A HSPA8 HSPG2 ICAM1 ICAM2 ICAM3 ICAM4 IGF1 IGF2 IGFBP4 IL11 IL12A IL15 IL18 IL1B IL34 IL6 IL7 IRAK4 ITGB3BP JAG1 JAM3 KITLG L1CAM LAMA1 LAMA2 LAMA4 LAMA5 LAMB1 LAMB2 LAMB3 LAMC1 LAMC3 LEFTY2 LGALS1 LGALS3BP LGALS8 LGALS9 LIF LIN7C LRPAP1 LTBP1 LTBP3 LUM LY6G5C LYPD3 MAPK1 MDK MELTF MFAP2 MFGE8 MICA MICB MMP2 MMP9 MTMR4 NAMPT NDP NID1 NID2 NLGN2 NRG1 NTNG1 NUCB2 OLFM2 OSM OXT P4HB PAPLN PDAP1 PDCD1LG2 PDGFA PDGFC PGF PIGF PKM PLAT PLAU PLTP PROC PROS1 PRSS23 PSAP PSEN1 PTDSS1 PTHLH PTMA PTN PVR QDPR RARRES2 RGMB RPS19 RPS27A RSPO3 RTN4 S100A9 SEMA3A SEMA3B SEMA3C SEMA3E SEMA4A SEMA4B SEMA4F SEMA5A SEMA7A SERPINE1 SERPINE2 SERPING1 SFRP1 SLIT2 SLIT3 SPON2 SPTAN1 SYK TCTN1 TFPI TGFB1 TGFB3 TGM2 TGS1 THBS1 THBS2 TIMP1 TIMP2 TIMP3 TLN1 TNC TNF TNFSF10 TNFSF11 TNFSF12 TNFSF4 TNFSF9 TP53 TYROBP UBA52 UBB UBC ULBP2 VASP VCAM1 VCAN VCL VEGFA VEGFB VEGFC VIM VTN WNT2B WNT5A WNT7B YARS1
Column: Table_3.XLSX-LigiCAFs_RecepMyeloid-Unnamed_12
Caption: of TNBC analysis using LR hunting and SingleCellSignalR were listed in Supplementary Tables 2, **3**  Click here for additional data file

Genes (370): ABCA1 ACKR1 ACKR2 ACKR3 ACKR4 ACVR1 ACVR1B ACVR2A ACVR2B ACVRL1 ADAM17 ADCY1 ADCY7 ADCY9 ADGRE2 ADGRE5 ADGRG1 ADRA2B ADRB2 ADRB3 AGR2 AGTR1 ALK AMFR AMHR2 AQP1 AQP6 ASGR1 ASGR2 AVPR1A AVPR2 AXL BCAM BMPR1A BMPR2 C3AR1 C5AR1 C5AR2 CACHD1 CALCR CALCRL CATSPER1 CAV1 CCR1 CCR10 CCR2 CCR3 CCR4 CCR5 CCR7 CCRL2 CD109 CD151 CD19 CD1A CD1B CD2 CD200R1 CD226 CD247 CD27 CD28 CD36 CD3D CD3G CD4 CD44 CD46 CD47 CD48 CD63 CD69 CD74 CD79A CD81 CD82 CD9 CD93 CD96 CDH10 CELSR1 CHRM3 CMKLR1 CMKLR2 CNTNAP1 COL13A1 CR1 CRHR1 CRLF1 CSF1R CSPG4 CX3CR1 CXCR1 CXCR2 CXCR3 CXCR4 CXCR6 DCBLD2 DCHS1 DDR1 DDR2 DPP4 DYSF EDNRA EDNRB EFNA3 EGFR ENG ENPEP EPHA1 EPHA2 EPHA5 EPHA6 EPHB1 EPHB2 EPHB3 EPHB4 EPHB6 EPOR ERAP1 ERBB2 ERBB3 EZR F11R F2R F3 FAS FCGR2A FGFR1 FGFR2 FLT1 FLT3 FPR1 FPR2 FPR3 FZD1 FZD2 FZD3 FZD4 FZD5 FZD6 FZD7 FZD8 GJB2 GP1BA GP6 GPC1 GPC2 GPC4 GPR162 GPR37L1 GPR84 GRIN2D GRM1 HAVCR2 HFE HMMR IFITM1 IGF1R IGF2R IL11RA IL12RB1 IL12RB2 IL15RA IL17RC IL18BP IL18R1 IL18RAP IL1R1 IL1R2 IL1RAP IL27RA IL2RA IL2RB IL2RG IL36R IL6R IL6ST IL7R INSR ITGA1 ITGA11 ITGA2 ITGA2B ITGA3 ITGA4 ITGA5 ITGA6 ITGA7 ITGA9 ITGAD ITGAL ITGAM ITGAV ITGAX ITGB1 ITGB2 ITGB3 ITGB4 ITGB5 ITGB6 ITGB7 ITGB8 JMJD6 KCNN4 KCNQ1 KCNQ3 KCNQ5 KDR KLRC1 KLRC2 KLRD1 KLRF1 KLRK1 KREMEN1 KREMEN2 LDLR LEPR LGR4 LIFR LILRA4 LILRB1 LILRB2 LRP1 LRP4 LRP5 LRP6 LRP8 LRRC4C LY96 LYVE1 MAG MCAM MERTK MET MFRP MIP MRC2 MSN MTTP MYLK NCSTN NECTIN2 NEO1 NGFR NOTCH1 NOTCH2 NOTCH3 NOTCH4 NRCAM NRP1 NRP2 NRXN2 NT5E NTRK1 OPRD1 OSMR OXTR P2RY12 PDCD2 PDE1A PDE1B PDE1C PDGFRA PDGFRB PECAM1 PGAP6 PILRA PLAUR PLD2 PLPP6 PLSCR4 PLXNA1 PLXNA2 PLXNA3 PLXNB1 PLXNB2 PLXNB3 PLXNC1 PLXND1 PRLR PROCR PTGDR PTGIR PTH2R PTPRA PTPRB PTPRC PTPRF PTPRS PTPRU PVR RAMP2 RAMP3 RET RHBDL2 RIPK1 ROBO1 ROBO2 ROBO4 ROR1 ROR2 RPSA RTN4R RTN4RL1 RXRA RYK S1PR1 S1PR3 S1PR4 SCARB1 SCARF1 SCTR SDC1 SDC2 SDC3 SDC4 SELL SELP SIRPA SIRPG SLC45A3 SMAD3 SORL1 SORT1 SPN ST14 TBXA2R TFRC TGFBR1 TGFBR2 TGFBR3 THBD THY1 TIE1 TIGIT TLR1 TLR2 TLR4 TLR6 TLR7 TLR9 TMEM222 TMEM67 TNFRSF10A TNFRSF10B TNFRSF10C TNFRSF10D TNFRSF11A TNFRSF12A TNFRSF19 TNFRSF1A TNFRSF1B TNFRSF21 TNFRSF25 TNFRSF4 TNFRSF8 TNFRSF9 TRADD TRAF2 TREM1 TRPC5 TSPAN1 TYRO3 UNC5B VANGL1 VIPR1 VIPR2 VLDLR XCR1
Column: Table_3.XLSX-LigiCAFs_RecepMyeloid-Unnamed_13
Caption: of TNBC analysis using LR hunting and SingleCellSignalR were listed in Supplementary Tables 2, **3**  Click here for additional data file

Genes (352): A2M ACTR2 ADA ADAM10 ADAM12 ADAM15 ADAM17 ADAM28 ADAM9 ADIPOQ ADM AFDN AGRN ALOX5AP ANXA1 APLN APOC1 APOD APOE APP AREG ARF1 ARPC5 ASIP AZGP1 B2M BDNF BGN BMP2 BMP4 BMP6 BMP7 BST1 BST2 C3 C4B C5 C6orf15 CALM1 CALM2 CALM3 CALR CCL11 CCL13 CCL19 CCL2 CCL20 CCL21 CCL26 CCL28 CCL3 CCL4 CCL5 CCL7 CCL8 CCN1 CCN2 CD14 CD22 CD274 CD34 CD36 CD48 CD52 CD55 CD58 CD59 CD70 CD99 CEACAM1 CFH CKLF CLCF1 CLEC2B COL11A1 COL14A1 COL16A1 COL18A1 COL1A1 COL1A2 COL3A1 COL4A1 COL4A2 COL4A3 COL4A4 COL4A5 COL5A1 COL5A2 COL5A3 COL6A1 COL6A2 COL6A3 COL7A1 COL8A1 COL9A2 CP CSF1 CSF3 CTF1 CTHRC1 CX3CL1 CXCL1 CXCL10 CXCL11 CXCL12 CXCL13 CXCL16 CXCL2 CXCL3 CXCL5 CXCL6 CXCL8 CXCL9 DCN DEFB1 DLK1 DSC2 DUSP18 EDIL3 EDN1 EDN2 EFEMP1 EFEMP2 EFNA1 EFNA3 EFNA4 EFNA5 EFNB1 EFNB2 EFNB3 EREG F10 F12 FABP5 FADD FARP2 FBLN1 FBLN2 FBN1 FGF1 FGF10 FGF16 FGF18 FGF2 FGF7 FLT3LG FN1 FST FYN GAL GAS6 GDF10 GDF11 GDF6 GNAI2 GNAS GNB3 GPC3 GPC6 GPI GSTP1 GZMB HAS2 HBEGF HEBP1 HGF HMGB1 HRAS HSP90AA1 HSP90B1 HSPA1A HSPA8 HSPG2 ICAM1 ICAM3 IGF1 IGF2 IGFBP4 IL10 IL11 IL12A IL15 IL16 IL18 IL1A IL1B IL1RN IL34 IL6 IL7 INHBA IRAK4 ITGB2 ITGB3BP JAG1 JAM3 KITLG LAMA1 LAMA2 LAMA4 LAMA5 LAMB1 LAMB2 LAMB3 LAMC1 LAMC2 LAMC3 LGALS1 LGALS3BP LGALS8 LGALS9 LIF LILRB4 LIN7C LIPC LPL LRPAP1 LTB LTBP1 LTBP3 LUM LY6G5C LYPD3 LYZ MADCAM1 MDK MELTF MFAP2 MFAP5 MFGE8 MIA MMP1 MMP2 MMP7 MMP9 MTMR4 NAMPT NGF NID1 NLGN2 NRG2 NTN1 NTNG2 NUCB2 OMG P4HB PAPLN PDAP1 PDCD1LG2 PDGFA PDGFC PDGFD PENK PGF PI3 PIGF PKM PLAT PLAU PLTP PODXL PODXL2 PROS1 PRSS23 PSAP PSEN1 PTDSS1 PTGS2 PTHLH PTN PVR QDPR RARRES2 RGMA RGMB RIMS2 RPS19 RPS27A RSPO1 RSPO3 RTN4 S100A1 S100A9 SAA1 SELPLG SEMA3A SEMA3B SEMA3C SEMA3D SEMA3E SEMA4A SEMA4B SEMA4C SEMA4D SEMA4F SEMA5A SEMA6A SEMA6D SEMA7A SERPINE1 SERPINE2 SERPING1 SFRP1 SLIT2 SLPI SORBS1 SPINK1 SPINT1 SPON2 SPP1 SPTAN1 ST6GAL1 TAC1 TCN2 TCTN1 TFPI TGFB1 TGFB3 TGM2 TGS1 THBS1 THBS2 TIMP1 TIMP2 TIMP3 TLN1 TNC TNFSF10 TNFSF11 TNFSF12 TNFSF13B TNFSF14 TNFSF4 TNFSF9 TP53 TSLP TYROBP UBA52 UBB UBC VASP VCAM1 VCAN VCL VEGFA VEGFB VEGFC VIM WNT11 WNT2 WNT7B ZG16B
Column: Table_3.XLSX-LigiCAFs_RecepMyeloid-Unnamed_16
Caption: of TNBC analysis using LR hunting and SingleCellSignalR were listed in Supplementary Tables 2, **3**  Click here for additional data file

Paper: PMC8420858 (part 4 of 13)
